Paper: PMC13813126
Source: Rummagene, which extracts columns of genes from supplementary tables. Genes are given as human symbols even where the study used another organism, and not in the table's order.

Column: v1.xml-Table_3-Targets
Genes (7): FOS GAP43 MAF1 MTF2 PLPP3 TET2 TM9SF1
